Source: Rummagene, which extracts columns of genes from supplementary tables. Genes are given as human symbols even where the study used another organism, and not in the table's order.

Genes (21): AIF1, CD86, CD9, CDH1, CLEC4F, CTSB, CTSD, ECE1, FABP5, FTH1, GPNMB, KRT19, MMP9, MPO, MRC1, MSR1, PECAM1, PTPRC, S100A9, SPP1, TREM2
Column: egastro-3-2-s002.docx-0-Antibody

Paper: PMC11979608
